Paper: PMC4885076
Source: Rummagene, which extracts columns of genes from supplementary tables. Genes are given as human symbols even where the study used another organism, and not in the table's order.

Column: viruses-08-00121.nxml--Gene
Genes (28): TSN, DSC3, CPLX4, TOLLIP, TRIM67, PAIP2, UBE2I, CACNA1E, CADM2, HAX1, ZNF282, CLTC, SLC37A1, HOOK3, CDK6, DENND1B, PCDH11X, PARP11, RAB6A, SLCO4C1, CUL2, PRDX6, VAPB, NSG2, MTHFD2L, DDX17, MYO10, LSM12
